Paper: PMC6607035
Gene lists read by software from the paper's tables and supplementary files (Rummagene). Names were converted to human gene symbols, whatever the organism studied; row order is not kept.

Column: ol-18-02-1246.nxml--Gene
Caption: genes with β-actin used as an internal control. PCR primer sequences are presented in **Table I**  Primer sequences for reverse transcription-quantitative polymerase chain reactionRac1RhoACDC42MMP-2MMP-9ICAM1VEGFAβ-actin
Genes (5): CDC42 VEGFA ICAM1 MMP9 MMP2
